Paper: PMC10232365
Source: Rummagene, which extracts columns of genes from supplementary tables. Genes are given as human symbols even where the study used another organism, and not in the table's order.

Column: 41586_2023_5936_MOESM5_ESM.xlsx-human_annotation-symbol; 41586_2023_5936_MOESM5_ESM.xlsx-human_annotation-HGNC
Caption: functional associations of anciently linked groups of genes (Supplementary Information 12 and Supplementary Data **3**)  GO analysis
Genes (291): AARS1, ABL1, ACSS1, ADAP1, AGFG1, AGL, AKAP10, AMMECR1L, ANP32E, AP3M1, ARAP1, ARF1, ARHGAP6, ARHGDIA, ARPC5L, ARRB2, ATAD5, ATL2, ATOSA, ATP13A1, ATP2A2, ATP5F1A, ATP6V0C, AXDND1, BCKDHB, BLM, BRF1, C19orf47, C22orf23, CAB39, CALR, CAMKK2, CAP2, CARM1, CCT7, CCT8, CDK19, CFAP263, CFAP47, CFAP57, CFAP58, CHD2, CHORDC1, CLEC16A, CLTC, CNIH1, CNNM2, COG3, COPG1, CORO1C, CREBBP, CRLS1, CS, CSK, CSNK1G3, CTH, CUL4B, CYB5A, CYB5D1, CYC1, DBT, DCAF12, DCTN2, DCUN1D1, DDX3X, DERL1, DHX15, DNAL4, DOP1A, DPP9, DRC7, DYM, DYSF, EEF1G, EEF2, EFHC2, EIF5, ERO1A, ESS2, ETFA, EXOC4, FBN2, FIG4, FOXJ3, FPGS, FYN, GAPDH, GCN1, GET4, GIPC3, GOLGA7, GOSR1, GRB2, GRN, GYG1, HADHA, HADHB, HDLBP, HEATR6, HECTD1, HGH1, HID1, HOMER2, HSF1, HSPD1, HSPE1, IFT80, IGF2R, INTS6, IPO11, IQGAP1, IQSEC1, ITSN1, KDM5A, KIF6, KMT2E, L2HGDH, LATS1, LCA5, LCLAT1, LENG8, LETM1, LMBRD2, MAEA, MAF1, MAP3K9, MAPK14, MCM4, MCTP1, MDH1, MED13L, MED7, MIOS, MNS1, MOK, MON2, MTR, MTREX, MYO10, MYO1E, NCBP1, NDUFS4, NEDD4, NEURL1B, NFYB, NSA2, NSD2, NSMCE1, NSUN5, ORMDL2, OSBP, OXCT1, P4HB, PACS2, PAK1, PCF11, PDCD5, PDE2A, PDE6D, PDIA6, PDS5B, PDXDC1, PELO, PGAP3, PGM2, PHACTR1, PHF12, PIP5K1C, PITPNM2, POLR3C, PPM1E, PPP1R37, PPP2R2D, PPP2R5D, PPP4C, PPP4R3A, PPTC7, PRC1, PREP, PRKAR1A, PRKCE, PSMA6, PSMD12, PSMD4, PTGES3, RAB1A, RAB4B, RAB5IF, RAB6A, RAB8A, RABL6, RAD18, RAD23B, RAD9A, RANBP9, RAVER2, RBBP4, RBM25, RBM5, REEP2, REEP5, RFX2, RGP1, RNPS1, RPF2, RPS15A, RPS6KB1, RSPH9, SBDS, SCAF4, SCAMP1, SEC23A, SEC23IP, SEPTIN9, SESN1, SFSWAP, SGF29, SH2D5, SLC12A6, SLC25A1, SLC25A19, SLC25A28, SLC25A3, SLC25A46, SLC35H1, SLU7, SMC2, SNX27, SOS2, SPNS1, SPOUT1, SRCAP, SRP68, SSH2, SSR2, STIM1, STK10, STK25, STRN3, STT3A, STX1A, STX8, SUCLA2, SUCLG1, SUGP1, SULF2, SURF4, SYAP1, TAT, TBCA, TBCE, TCEA2, TEKT1, TEX261, TIMM13, TM9SF4, TMED2, TMEM165, TMEM184B, TOGARAM1, TPTE2, TTLL5, TUSC3, TXLNA, TXNDC17, UBE2R2, UBE2S, UBE2V2, UBTD2, UBXN1, UGGT1, UGP2, UNC119, UPF2, USP36, USP9X, UVRAG, VTA1, WDFY2, WDR20, WDR26, WDR3, WDR48, XPO1, XPO7, YARS1, YIF1B, YJU2B, ZFPL1, ZNF598, ZNF622
